Paper: PMC10600209
Gene lists read by software from the paper's tables and supplementary files (Rummagene). Names were converted to human gene symbols, whatever the organism studied; row order is not kept.

Column: 41420_2023_1678_MOESM13_ESM.xlsx-Sheet1-Supplemental_Material_Table_4_Common_up-regulated_genes_of_in_metastatic_melanoma_at_bulk-_and_single-cell_levels
Caption: Supplemental Material Table 4
Genes (230): PCMT1, SPECC1L, ZKSCAN1, CNOT4, CLDND1, HMGXB4, NRP2, PPIG, C1D, PKD2, PMS1, IVD, TMA7, AGPS, PDIA4, KTN1, SLC9A3, SRRD, KATNBL1, AUP1, TRIM36, SNAP23, HINT1, MRPL40, CCDC88A, SNX6, RPL34, ASPH, STMN1, AGK, TM2D1, AK6, WDR91, GCA, B3GAT3, COL11A1, YIPF6, NPTN, MRPS33, XBP1, CFDP1, KRCC1, TRMT2A, BDH2, MOB4, LONRF1, PCBP2, HSPE1, RAD1, ASNSD1, COMMD3, ARPC1B, SF3B1, BZW1, FNBP1L, CSNK1E, DROSHA, AP1S2, KLHL22, RO60, UNC50, PRKAA1, DNAJB9, CNIH1, TNFRSF14, SMARCA1, TMEM59, BBIP1, MAT2A, HEXA, EIF3D, ATP6V1E1, PPIL2, EIF1AY, ZNF280A, STXBP6, HNRNPH3, DUT, LPGAT1, MTX2, ARL6IP1, DGCR6L, NAB1, TARS1, ITGB1, POLR2K, ERLIN2, HNRNPA3, LZTR1, NAV2, NNT, ST3GAL6, RANBP1, RBM28, CALU, PRDX6, ADAM10, ZFYVE16, RWDD3, TRABD, SON, CETN3, CIAO2B, PARVB, PPP1R10, TOMM22, DNAJC10, DYNLT1, AMZ2, CITED1, NCAPH2, IFT27, MKLN1, FAHD2A, UQCR10, RPS29, CHPT1, CMTM6, FXR1, SEPTIN7, UBE2H, AAMP, PLAAT3, RCN2, NDUFA1, PAIP1, ST13, SLC4A2, CHD1L, SOD1, SUB1, PGAP1, SRSF7, PEG10, ROPN1B, POLR2F, COX7A2, CHCHD3, MMD, TMEM126B, SNX3, MRPS28, ACSL3, VEZF1, AHI1, RNF11, MKRN1, CMC2, RSL24D1, RHEB, NUP205, UFL1, WSB1, SSR3, ERGIC2, SSB, TMEM209, ISYNA1, COX7A2L, TTC33, PFDN5, CHPF, METRN, UBE2J1, POLB, PNISR, TBCA, NRIP3, LAMP2, CHD9, SLC66A3, DDX17, PDIA6, AKAP9, HNRNPDL, GET1, TPST2, AKAP12, GOLPH3, UQCR11, ADSL, IFT88, PFN2, MDK, B3GNT2, BNIP2, NDUFB1, FAS, FCGR2A, ACTR10, PIGK, GCC2, SCCPDH, ATP6V1C1, TMEM50B, PIGF, MRPS30, CNPY2, RBBP7, ARFGAP3, MZT2B, FANCL, HPS4, C5orf22, SP3, BRIX1, EPS8, ENOPH1, HSP90B1, FAM3C, SLC41A3, NDUFB3, SGCE, PI4KA, CYP20A1, CLASP2, SPP1, MORC3, GALE, GABARAPL2, MIF, DYNC2I1, NDUFB2, CCPG1, NUP155, CREB3L2, PLA1A, ATXN10, SRP9, CTNNB1
